Paper: PMC9159378
Gene lists read by software from the paper's tables and supplementary files (Rummagene). Names were converted to human gene symbols, whatever the organism studied; row order is not kept.

Column: Table_1.xlsx-dataOSF-Participant
Caption: Click here for additional data file
Genes (15): FAU, HTR1E, RPS13, RPS15, RPS16, RPS17, RPS18, RPS19, RPS21, RPS23, RPS24, RPS25, RPS27, RPS28, RPS29
